Source: Rummagene, which extracts columns of genes from supplementary tables. Genes are given as human symbols even where the study used another organism, and not in the table's order.

Genes (141): PKM TPP1 HLA-DRB1 ATP6V1B2 ALDH1A3 PYGL GPI CCT6A MDH2 IARS2 HYOU1 FASN RNASET2 TXNDC5 APOE MYH10 HSPE1 STAT1 GAPDH CCT3 MATR3 MYO1D MYL12A PGAM1 EEF1A1 CYB5R3 SUN2 FUBP1 HSPB1 PRDX6 CALU APOA1 HNRNPA2B1 GNB2 RPL6 PGK1 SSB PRKCSH HSPH1 QDPR IMMT CORO1A PAICS RPSA WDR1 ATP5F1A RAB7A SQOR ARHGDIB ORM2 PLD3 PYGB DYNC1H1 HSPA8 MTHFD1 GANAB MARCKS SLC3A2 NES FLNA GSDME ANXA4 C3 PDIA3 VAT1 HEXB LCP1 HSP90AB1 PMEL ALDOC AKR1B1 TUBB2B FERMT3 EEF1D OGDH CDK2 CLIC4 HSP90AA1 RPS19 NIBAN1 GRN SEPTIN11 RPS3 ACLY SLC25A5 PFN1 CANX CES1 HSPA2 CSPG4 NME1 RPS3A PRKAR1A TYMP HPX TFRC ANXA5 C4B ALDOA FBN1 CCT2 VCL HP COX5A TMPO AHCY GAPDHS CALM1 PPIA CSE1L LAMC1 ACO2 ACTR2 RDX GPNMB CORO1C CFH SDHA TGM2 ECH1 NME2 TUFM SNCA SCRN1 DPYSL2 ASAH1 VARS1 RPN1 PRDX2 PGM1 ARPC1B PFKM OTUB1 PA2G4 EIF5A LAP3 ATP6V1A CTSD LONP1 CTTN NNT
Column: pone.0176167.s006.xlsx-Arkusz1-gene
Caption: protein abundance between three survivors and three non-survivors. The results (see Fig 3A and **S3 Table**)  Correlation of protein expression to disease outcome.Student's t-test p-value provided for comparison of survivors vs non-survivors. PSM counts compared, three patients in a group, each in triplicate, hence 9 samples per group.(XLSX)  Click here for additional data file

Paper: PMC5405986
